Paper: PMC9700907
Gene lists read by software from the paper's tables and supplementary files (Rummagene). Names were converted to human gene symbols, whatever the organism studied; row order is not kept.

Column: 13071_2022_5565_MOESM5_ESM.xlsx-3h-KEGG-Unnamed_10
Caption: 46 dif-mRNAs were significantly enriched in 80 GO terms at 3 hpi. Of these, **5**  Additional file 5: Table S5. The GO and KEGG enrichment analysis of dif-mRNAs at 3 hpi and 12 hpi
Genes (21): PCK1, DKK4, PNLDC1, RNF103-CHMP3, AVPR1A, LOC101929627, RPL36A-HNRNPH2, HTR3E, ALDH1L2, PRH2, BIVM-ERCC5, CD74, CCL22, MEF2B, ABHD14A-ACY1, KCNJ10, FXYD4, ATG9B, TAT, AOX1, OR2AJ1

Column: 13071_2022_5565_MOESM5_ESM.xlsx-12h-KEGG-Unnamed_10
Caption: 46 dif-mRNAs were significantly enriched in 80 GO terms at 3 hpi. Of these, **5**  Additional file 5: Table S5. The GO and KEGG enrichment analysis of dif-mRNAs at 3 hpi and 12 hpi
Genes (26): KLRC4-KLRK1, PRSS2, MEF2B, ASGR2, CYP8B1, ABHD14A-ACY1, BMP3, C4A, EPX, UNC13C, RPS6KA6, FCGR2A, CLDN14, RYR2, NPY, AQP2, SOX2, PRKAG3, KCNN2, MMP13, INMT, SLC23A1, TAS1R1, BLNK, CD74, MED12L

Column: 13071_2022_5565_MOESM2_ESM.xlsx-3h-dif-mRNA-Unnamed_1
Caption: According to the screening criteria, 115 (61 upregulated, 54 downregulated) mRNAs, 393 (**2**)  Additional file 2: Table S2. The differentially expressed mRNAs, lncRNAs, miRNAs and circRNA at 3 hpi and 12 hpi
Genes (106): KCNJ13, ZNF491, CDIP1, ALDH1L2, ZNF534, COL5A3, CD74, DGCR6, PCDHGA7, ABHD14A-ACY1, SETSIP, ARHGEF33, RPL36A-HNRNPH2, CYTH4, CORO2B, NANOGP8, FHOD3, BIVM-ERCC5, LOC101929937, PRRX2, HTR3E, ZNF99, CC2D2B, FXYD4, SMIM32, ACRV1, FXYD7, COL10A1, DCAF8L2, RSPH10B2, KCNJ10, PRH2, ITPRIPL1, NUTM2F, FCGRT, FUZ, TNFSF12-TNFSF13, TLR10, ANKRD20A1, C1GALT1C1L, AMBP, CD160, DKK4, SHROOM4, C1QTNF9B, FAM110D, ATG9B, HPX, CORT, LOC107987464, PCDHGA9, OR2AJ1, PEG10, H2AC19, ASPRV1, ARHGAP11A-SCG5, LOC101929627, ZNF671, IGSF6, NCAN, CRYGS, EML5, CR1L, AVPR1A, POU2AF1, HECW2, RBP7, FLG, DLGAP2, TBX15, GPR151, LINGO3, SATL1, MCC, ABHD16B, ENG, OMG, SPEM1, LRRTM2, NR2E3, PCK1, RNF103-CHMP3, TIGD7, MEF2B, AOX1, H3C14, PNLDC1, TAT, BANK1, SLC45A2, SLC16A7, WDR86, KCTD4, CCL22, PCDHB9, TVP23C-CDRT4, TP53TG5, C8orf44-SGK3, PRSS54, OGN, DYNAP, ZNF880, F8A2, LRRC15, STPG4, SLC6A12

Column: 13071_2022_5565_MOESM2_ESM.xlsx-12h-dif-mRNA-Unnamed_1
Genes (111): WFIKKN2, PNPLA1, CSMD3, MLC1, GOLGA6B, PRRT1B, AQP2, MARCHF10, ZNF546, SOX2, ZIM2, CAPN11, INMT, KLRC4-KLRK1, CLDN14, CFAP96, EPX, PRAME, FFAR1, USP17L15, CATIP, BLNK, KCNA3, SULT1A3, PAPPA, F8A3, GJC3, KRT6A, OR4F21, GPR179, IGFALS, F8A2, ABHD1, LOC110384692, PIWIL3, NHLRC4, STPG3, RND2, OR1F1, ZNF43, TRIM46, ARHGAP11A-SCG5, HCAR2, MMP13, ABHD14A-ACY1, RIBC2, CNTNAP3B, UNC13C, DRC1, SLC13A5, STAC2, MED12L, USP17L3, KLK8, OR2B6, CORO2B, NPY, RPS6KA6, LOC105379198, C16orf86, CGB8, MEF2B, XG, CYP8B1, PCDHGA2, LCN10, TMEM240, OR6B2, PKHD1, KCNRG, KANK4, KCNN2, IRAG1, H1-6, RYR2, FCGR2A, PRR4, TMEM150B, CFAP97D1, ENG, ASGR2, CFI, HOXC13, TAS1R1, RIMBP3C, HAPLN4, CD74, SLC34A1, REELD1, NKX6-2, FCGRT, PRSS2, RUBCNL, NCCRP1, CPNE4, LOC107984126, PRKAG3, SLC23A1, ZNF730, SEC16B, ABHD16B, CAMKV, BMP3, TUBA4B, GOLGA8T, C4A, TBC1D8B, CILP, SULT1A4, IGSF10, ZNF853

Column: 13071_2022_5565_MOESM3_ESM.xlsx-3h-顺式调控靶基因-Unnamed_1
Caption: A total of 2900 cis-target and trans-target genes were screened for 84**3**  Additional file 3: Table S3. The cis- and trans- target genes predicted for dif-lncRNAs at 3 hpi and 12 hpi
Genes (1061): MPL, ZCCHC3, OR2A1, MAFK, USP43, PKMYT1, ANXA7, PRKCQ, CDK11B, TMEM175, DLGAP5, TNNT3, HLA-DRB4, RUSF1, GLP2R, TTC34, MUC6, AMT, ARMC5, RHOF, TIMP1, GSAP, MUC4, LAPTM5, MBP, HIVEP2, MPPED2, DDT, GALNT15, MRPL10, CFAP144, TLCD4, NEURL4, KLHDC4, FYN, ZMYND10, UNC80, C20orf96, STARD7, NPPA, MTERF3, INCA1, TRIB3, GABPB1, PDCD4, RGS8, TPSAB1, SYP, THOC6, GOLGA6L22, PKP1, PLCB2, CT45A7, ALOX12, CASQ1, NADK, PDP2, STT3B, ALG14, GNB1, NR2C2, MUC5B, KRTAP21-1, HLA-DRB1, POLR2B, LIMK2, TLCD4-RWDD3, KCNE2, KRTAP21-2, NPPB, GCNA, LECT2, CCL21, SPNS2, MCCD1, TMEM125, ACAP1, WDR27, KANSL1L, PKN2, ALMS1, GAS7, GAK, UGT2B7, PKP4, ABHD16B, TMEM150A, MICA, KRTAP6-1, SLC25A48, NAA80, USP4, HMGN4, DDX47, ABTB3, SMYD3, WARS2, PLD4, RFPL1, DCTN3, DPH2, B3GNT7, RFTN1, NRDC, MYO5A, NUP35, WDR49, DMBT1, APOLD1, ORAI1, SCRN2, CACTIN, KRTAP20-4, ZNF426, COL8A2, MAPK7, LGALS1, ASCL4, CAPN7, C6orf120, HYAL2, USP39, CACNA1H, SFTPA2, PEBP4, UCKL1, EIF5A, ASPSCR1, SLC52A1, CLDN3, HEBP1, PPIF, CCDC9B, CCNT1, TEX9, CYB561D2, NMRK1, MFSD12, TRIM16, SLC19A1, MRPS25, CUL3, IGFBP5, KRTAP5-4, NFKBIL1, SLC38A3, TPSD1, ZNF322, GAGE12B, MMEL1, CRTC3, CIAO1, NLK, HLA-DQB1, CIMIP7, ALYREF, FAM13A, STX1A, ZNF589, SLC5A4, PAFAH1B1, STEAP2, ZNF562, HLA-C, TRAF3IP2, KRTAP20-1, TMEM98, CDK11A, H2AC12, NCAPH, RNF181, POTEB2, PRDM4, ZFP69B, AGAP1, TMEM168, SPMIP11, NBPF19, HYAL3, CT45A6, PRR15L, SLC2A11, PTPRN2, COPG2, PRKCZ, NBPF10, SPRYD7, C2orf68, IGFL1, NPRL2, MYC, CPT2, CLDN6, IPO13, PRORP, GCG, PHGR1, SEPTIN11, UQCRB, CAMTA2, NPIPA8, TVP23C-CDRT4, TMEM17, RBCK1, ZG16B, ZNF454, GPS2, MARVELD1, VAMP8, TNXB, USP8, RGSL1, ZNF561, DPH3, SLAMF9, SMTNL2, ATP6V1G2, PLOD1, IFRD2, TERB1, APOBEC3B, TNP1, GSTT2B, MMP25, SERPINB9, YBX2, CCDC22, TRIM39-RPP21, DUSP11, ZSCAN10, RAB7B, ABT1, PIP5K1C, SLC26A9, KRTAP20-3, C1orf210, TNFSF10, CLBA1, BAIAP3, WSB1, ARL14EP, GAGE10, RAI2, NOTCH2NLC, CAP1, PPP1R27, ATP1A4, EIF5AL1, CXCL13, ERBIN, SNPH, BICDL2, GGT6, ZNF707, VAMP5, METTL16, IGFL4, TRIM39, RSPH3, KCNJ12, SLC5A3, ZCCHC24, MRPL3, TNNI1, FBXW10B, SIGMAR1, NOTCH4, IL32, PEDS1-UBE2V1, AP2A2, H2BC12, AGPAT1, SMIM30, OR2A7, GPX1, NOL12, H2BC11, PIGM, POLR3E, TOLLIP, FOXP3, FAAP20, NOC4L, KRTAP20-2, ARHGEF5, GNL2, MACC1, B9D1, CCDC174, INAFM2, NICN1, ARHGDIA, SLC9B1, SUSD1, H1-0, SLC15A3, BUB1B, EMSY, VPS37D, PRRT1, TCTA, MAP2K5, SIRT7, SMIM22, GNAI2, PPT1, ZNF41, GRID2, HPCAL1, CCDC146, PHF24, KIF1C, MAGIX, B4GALT2, TEKT3, OSBPL7, ZNF157, ZNF343, DEK, LGR4, PDXP, GPRC5D, MAPK15, ZG16, PYCR1, SYN1, HCFC1R1, MPHOSPH9, TPSB2, DPPA4, HTRA1, CHMP2A, GRM6, MNMIP1, ATF6B, SMC3, IFI27, TRAPPC9, CCL19, FKBPL, PAQR4, MAGOH, KRTAP21-3, PITPNM2, IGSF8, GASK1A, NCDN, ZBTB4, SLC25A51, LAMB2, DYNLT2, RAB4A, RXFP3, PSMA6, IGFL2, DDX23, OSBPL9, SP2, MAP7D1, SLC16A13, IQGAP1, MAFG, MTHFR, WNK1, DISC1, MVP, PSMB2, FNDC11, TM2D2, NACA2, TNNT2, RAD21L1, FGF11, LGALS3, SHOC2, SH3GLB1, CDH16, TBPL1, SNIP1, GOLGA7B, MIF, PRSS41, ZNF91, PNPO, KRTAP7-1, QRICH1, BUD23, MNT, TPD52L2, KLF14, ZNF623, TAGLN2, APOBEC3D, NEFH, ZFYVE27, PEDS1, UBE2V1, PHLDA3, AHNAK2, HNF1A, TACC1, RPP21, PTK6, CCN4, DDTL, MLXIPL, TUBA3E, C1orf167, DGKQ, KIAA2013, APOBEC3A_B, DNAJC5, MKLN1, JADE3, PLIN2, RBSN, TGM6, CA5B, ATOH8, SOX18, FLYWCH1, AHSP, VPS37C, ZRANB2, MCRIP1, POTEE, QSOX1, C21orf140, CYP21A2, PBX2, EIF2D, PDLIM2, ROGDI, TAP2, CDRT4, N4BP1, BAIAP2, KRTAP8-1, CBX6, KCNV2, BRIP1, TBC1D22A, LDB1, TJP3, LIMS4, GIPC3, MAP3K7CL, DLG1, ADRA2B, THAP12, IGSF9, SPEM1, RNF5, ZMIZ1, IL11RA, TRIM26, PTDSS1, SIAH1, NTN1, SEL1L3, MAZ, H3-7, PRP4K, C3orf62, DHRS7C, ERMARD, RNASEL, KIF22, IFIH1, RPTOR, TIE1, ZNF560, SH3BP1, BACC1, PSMB8, EGFL8, LOC730098, OR2A42, RHBDL2, TEX44, HLA-DOB, SNRPB, UBE2I, SFTPB, YWHAB, ZNF684, DNAJC30, NPIPB5, NUCLEOLIN, THRAP3, EXO5, PPM1F, ABHD11, C4B_2, GMEB2, SRMS, LOC107987288, TFAP2E, PIK3CG, FAP, FNDC3B, SEZ6L2, KCNE1, GPSM3, CCL27, TMEM102, C1QTNF3, JPH3, TPRKB, C20orf204, SETD1B, GLYR1, DRG1, AGTRAP, SLC34A2, CCAR2, GCAT, OXNAD1, MNS1, ZNF846, PRSS33, NIPA1, ADCY6, PPT2, PPL, NMUR1, MICB, SPPL3, ZNF503, ABHD17C, HTRA4, LOC112268119, C11orf96, SPNS3, CSRP1, SP6, RGS16, SOX12, DISP2, FGFRL1, IPCEF1, EVA1B, MZF1, PSMB9, ARTN, PHF10, ZFP3, GHSR, C2orf78, BDNF, BCL6B, SNRNP200, SDK1, HLA-DQA2, CT45A5, SLC1A7, TMEM256, RRAGC, ZBTB45, CLCA1, CT45A3, OR4F21, EXOC3, SUGCT, RCAN1, CD8B2, KDM1B, PLP2, GVQW3, GNPTG, SACK1H, EBNA1BP2, PPDPF, POTEC, IRS2, CHD2, GPR85, SIRPB2, PPP1R3F, PARP9, SEC14L5, CDK5RAP3, ANKRD54, TMEM95, RIMS3, CCDC24, SMIM34, AGER, GAGE13, RWDD3, PANK4, ARAF, KLHDC8B, MUC22, ZNF398, LHX4, ANAPC11, ATP1A2, C1orf216, NOTUM, SAMD10, TRAPPC3, NPHP1, INTS1, HPS6, TBXA2R, PSMD11, C15orf61, C12orf43, C16orf54, ZC3H12A, CD46, TUBB2A, FBXL12, SCN10A, CNKSR3, CACNB3, PABPC1L, PLEKHA1, SMARCB1, SRR, ZNF786, RSPO1, ACTRT1, SLC5A2, WDR70, DYRK3, GALNT9, CDR2, KLF17, KCNJ9, ST3GAL3, GCA, PFKFB3, COL6A3, CT45A1, EBF1, CCDC71, LOC107987462, INSIG1, AP1S2, PNPT1, RHOA, THOC5, MYBBP1A, RNF114, RASSF1, GTF2B, PCYT2, METTL2B, SAFB2, HMG20B, TBX15, CT45A2, PRRT2, DENND4C, PATZ1, NCOR2, CES4A, QARS1, HYAL1, KYAT3, TENM3, CISD2, TSR1, SMIM11, RBBP6, ANTXR1, SMARCAL1, AP1B1, ZNF213, LTA, ARID3C, DNALI1, GDNF, ARMS2, VTI1A, IVD, TMEM184A, TMC2, SCN11A, MYO5C, SFRP5, GALT, FLNB, MUC2, CDCA4, ADAM9, HELZ2, TBC1D20, NIPSNAP1, OTOP1, ARMH3, TAP1, RASSF5, POMGNT2, FKBP1A, OSTF1, WRNIP1, A1CF, NOLC1, IGFBP2, IDUA, NLGN2, TCHP, RNF212, SRRM2, HILPDA, KREMEN2, SEMA3B, APMAP, NINJ2, PRKAR2B, NQO2, PPP1R2, SLC45A2, SHB, LOC101930434, CPNE4, SERPINB1, TRPV4, LRRC46, EYA4, ZRSR2, GPR132, SPATA31F1, NOTCH2NLA, PDCD10, PLSCR3, ACOXL, KCNRG, KRTAP4-8, ALKBH3, TNFRSF14, RND1, NFKBIA, KCTD11, TP53BP2, CARD11, RAD51B, SPACA3, H4C9, TCEA2, DCAF10, MTLN, SLC9A3, UTP18, GNAT1, FAM222A, MYO1D, CHRNB1, CR1L, ZNF354B, MBTD1, SPINK8, LOC112268390, ARHGEF35, DOCK10, SLC6A9, TGFB1I1, P4HB, PARP15, PCSK6, CD5, ZFP2, CAMP, URI1, NRBP2, MSS51, SLC2A12, NSFL1C, LOC107987457, AHRR, CLDN9, IQCH, CDK5R1, LRMDA, YWHAZ, PPRC1, DERL3, STX8, SNAI1, GALR3, APOBEC3F, LOC102723728, BACH1, LOC101060588, SHROOM3, MYADML2, TOP3B, CCDC166, C8orf58, RDX, LAD1, COBL, UACA, TMEM120B, PAGR1, IL9, SMIM20, BUB1B-PAK6, CDIPT, SMPD4, PUF60, GCGR, BBIP1, TRIOBP, TUSC2, TBX4, HDC, BIN3, FBXW12, RFPL3, SGSM2, TG, GPRC5A, SNX19, RAB11FIP4, LILRA3, KPNA1, MYLK4, DDX51, PTGER3, TNK1, FAM194C, APOBEC3C, PPP3CB, PRSS21, CTSE, COPZ2, SLC35G6, RP2, NAT8, NFE2L1, FBXO34, FZR1, RNF145, PSMD9, ITPRIPL1, CACNA2D2, DDX39B, ZNF425, TNFRSF12A, MRPL23, SPINK2, TRIM28, SLC27A5, UBE2M, BPHL, TOMM34, UBE2E3, CIAO2B, CAPN2, POLR2A, UNKL, COBLL1, AMACR, PDGFA, NEBL, SERPINB6, KCTD5, CEMIP, PRKAR1B, HPD, NRSN2, EGR3, TUBB2B, NBPF12, HLA-DMB, PUM3, TSGA13, NAGPA, TSR3, MUC5AC, TRIM13, EPPK1, RRAD, RHEX, RBM20, MICALL2, PRPF6, PRSS27, RAB6D, LOC107987004, RCVRN, PRICKLE3, REST, SEMA3F, TPSG1, CZIB, SCD5, NCAPG2, POTEF, FAM217A, SERPINI1, ATP8B1, RTCB, AIG1, LOC101929937, OLFM2, KNSTRN, SLC41A1, OGFOD2, PEA15, ASPHD1, MZT2B, RGPD3, MAPKAPK2, CCDC74B, OASL, SKI, THAP9, MANBA, RIPK1, COL18A1, PAK6, KIAA0319L, CA7, IHO1, SIM1, PLEC, FDX1, CRTAC1, CD6, EEF1A2, UBN1, STK4, EPN2, UBE2D3, DUSP5, USP19, ELOB, HLA-DQB2, LSMEM2, CTAGE8, SMG6, CES2, PRXL2B, CHCHD3, CCNI, KCNQ2, PIK3IP1, NOBOX, ANKRD63, DEFB132, KCNJ10, GRIN2B, GIT2, GNLY, NPB, ZNF121, UBL5, FSHB, BTN1A1, DNASE1L3, DTD1, ZNF205, CES3, TMEM115, RRM2, SH3PXD2A, DPPA2, DAPL1, PWP1, TAF1, CST7, TMEM132A, IGFL3, CLCN6, TMEM127, CACNA1F, DCAF8, SLC26A1, OGT, USP6, RNASEK, ASTL, SPEM2, HSD17B12, ACBD6, ARL6IP4, HES5, NDRG1, SLC35E2B, ADAMTS12, ZNF232, TAGAP, RPL37A, DRC2, SEC31A, CFAP57, CLSPN, LIN54, RPE, GFPT1, TVP23C, PELP1, RLF, NAE1, RBMXL1, APOD, DUSP2, ASAH2B, ANKRD18A, TEKTIP1, PTBP3, ZNF596, LHFPL6, RB1CC1, MUC21, BPIFC, HLA-A, USP54, EFEMP1, GLTP, MATN1, NOMO2, MEAF6, GSTT4, PDIA4, SAFB, CLCA4, NME6, GSG1L2, TCF21, PTPN12, ASCC3, SOWAHB, ATP6V0B, GJA9, PLCH2, IGFBP7, CHMP6, MAPK1, STEAP1, ABHD6, SPEM3, MRPS6, SAMTOR, LRP8, SCRIB, GRIP2, SDCBP2, KLF18, RUMY3, UGT2A3, PLEKHA2, DTX3L, KRTAP9-9, ZNF512B, MYCBP, PIN1, H2AC11, ZFP69, APOBEC3A, GRB14, GAGE12J, ALOX15, NOA1, NEGR1, SGMS1

Column: 13071_2022_5565_MOESM3_ESM.xlsx-3h-反式调控靶基因-Unnamed_1
Caption: A total of 2900 cis-target and trans-target genes were screened for 84**3**  Additional file 3: Table S3. The cis- and trans- target genes predicted for dif-lncRNAs at 3 hpi and 12 hpi
Genes (323): FAM13A, IQCH, PCDH7, HAUS5, ARHGAP31, SDCCAG8, SAC3D1, BMP3, WDR33, HELLS, MCTS1, MPV17L2, SEC31A, KLF2, AKR1B15, STPG4, PARP9, ANKFN1, AP5S1, PRSS37, TENM4, KCNA4, SEPTIN11, PPP1R18, TOX3, TJP2, EVI5, BLTP1, NMRAL1, KCNRG, RPTOR, RNF4, OR2T10, TLK2, SYAP1, SUPT6H, S100Z, ZNF268, CDRT4, RPL21, RAD9B, PPCDC, KLHDC4, DIO2, EIF5A2, NMT2, TNFRSF14, PTK2B, ZNF396, CENPM, CSF2RA, MDC1, AGO1, NUS1, INO80D, PDGFA, FAM162B, CLCN6, SRGAP2C, RPS4Y1, PRDM4, EMC1, BAG6, WDR37, AADAT, HSPA4, DYRK3, RPL7, NF2, CSTPP1, H3-3A, WHR1, KLHDC1, TVP23C-CDRT4, RAB12, SDC4, NADK, YIF1B, CT45A7, RPLP0, ATG4A, IGF2BP2, CFAP57, IDS, MED22, GABRG3, DNAJC24, SLC44A4, ESCO2, ANKRD13C, CCSER1, MIPOL1, TDRD12, RFPL3, COX6B2, PLPBP, DAPK1, YBX3, ADH4, PATJ, MCM8, SNRPA1, SRGAP3, GRSF1, FAM86B1, FCN2, SLC39A10, PSMG3, IFI27L1, DHX36, PTGER3, BCL7A, SELENOI, OR10C1, PPP4R3B, CT45A6, ZNF426, LOC107987457, ZMIZ1, TRERF1, PROKR2, C1QTNF3, ZBTB35, EIF2S3, EEF2K, SLC39A4, LOC112268342, TXNRD1, PSMB3, PECR, DPY19L2, TVP23B, THAP9, TVP23C, MORC3, SGSM2, PTPRC, NOTCH2NLB, PTGR2, CFAP92, AK6, RPH3AL, REC8, CT45A1, RPL14, SKI, MATN1, WHAMM, PRPF18, NAALADL2, TRIM39, SLC5A5, TIE1, SEC14L3, IGFL2, DTD2, ZNF331, C5orf24, TMEM256, PLEKHJ1, ARHGAP17, KIF22, C16orf82, CENPC, FAM227A, HK1, SDHA, ZNF512B, STX7, NAA35, AXL, PNPLA1, OR2L2, LY6G5C, ING1, HSF2BP, CCDC170, SIK1, CT45A5, SRGAP2B, PLSCR3, ZCCHC4, CT45A2, FAR2, MCRIP1, LOC391322, GSDMC, CPNE4, SCML4, AOPEP, HERC5, NME6, TNK1, SEMA7A, TCTN1, AUH, MALL, MYCBP, RFPL2, RCSD1, PUF60, POLR1H, EGR3, UBE2G1, CT45A8, DHX34, MMP25, SMIM34, CHST15, CACNB3, PCSK6, ZG16, NCOA6, MZT2A, SULT1C2, CLCA4, TAF9, MTHFD1L, CACTIN, PRRT1, LDLRAD3, SELENOV, PDE4DIP, SLC5A7, CPNE3, BPHL, PPM1F, NOMO1, NOXO1, PIN4, UST, VAC14, CLSPN, C1GALT1C1, PTEN, CTSE, TBXA2R, SNX19, CYB5B, B3GAT2, AMACR, TAF6, SLC39A7, RPS4X, LHX4, C4orf51, PTPN11, RXRB, DHX16, TPRG1, AKAP6, RIGI, DCDC1, DCAF1, BZW1, GRIK4, GFAP, CEP95, STARD7, KDM2B, GPR132, NPFFR2, VWA7, PMPCA, EED, PKP4, LSM2, MAMDC2, NOTCH2, LIPI, ASCC2, PSMB8, ZSCAN20, PRSS53, SKA1, MGAT5, ZNF157, FAAP20, STX1A, RFX8, ASB4, MIF, CCDC17, MRPL3, GABBR1, SNRPE, TAP1, NEBL, GABPB1, N4BP1, CPLANE1, FNBP4, TMEM248, BDP1, KIAA1328, PPL, STAG2, NANS, SRGAP2, RNF31, ZFP42, EIF4EBP2, CEP126, CCN2, GJA9, FLNB, RRN3, IL18, BPIFC, ALDH2, HYOU1, FYN, ABHD16A, MUC5B, SMIM18, ADIPOR2, SYT17, BLOC1S5, ZBED1, TACC2, PRKG1, COLEC11, RPL24

Column: 13071_2022_5565_MOESM3_ESM.xlsx-12h-顺式调控-Unnamed_1
Caption: A total of 2900 cis-target and trans-target genes were screened for 84**3**  Additional file 3: Table S3. The cis- and trans- target genes predicted for dif-lncRNAs at 3 hpi and 12 hpi
Genes (1120): KCNQ2, NRDC, KIAA1614, POLR1B, KCMF1, RNF43, HLA-DMB, HDAC6, KCNAB3, LRRC14B, MTLN, TMEM72, MPND, PDXP, ZNF470, ROBO3, FLT3, LYVE1, TLCD4-RWDD3, TOLLIP, PRP4K, TSPOAP1, SLC20A1, P2RX6, RIMS4, OR10A4, CCDC9B, PCP4L1, OXCT2, HDC, OR2F2, SLC37A1, SMG7, ROPN1L, ZFP69, RTN2, PFKFB4, ZKSCAN2, ALG12, ZNF570, NT5DC4, ZNF793, PEAK1, BST2, FCER1G, BRWD3, ZC3H6, SP6, TRABD2A, CNPY3, IL32, DHRS4L2, UVRAG, MAPK6, OR1F1, RNF5, TCAF1, ACO2, ZNF200, HSH2D, SPTLC1, F2R, ZNF215, EAPP, CDC16, RRP8, RIMS3, ZKSCAN1, LIMS4, SPRTN, DCTPP1, GRXCR2, SPINK8, IFI27, LARS1, TPSG1, KMT2A, FAM177A1, BICDL2, FGF3, ZNF628, LGALS1, TPSD1, FCGR2A, GARNL3, ZNF48, DRAXIN, TMEM190, RABGAP1L, SH3BP1, MRPL17, CLEC20A, AHRR, IRAG1, EXOC3, GPR32, NEDD9, PLXNB1, TYMS, NXF1, THEM5, CEMP1, GRHL2, BUB1B, KRTAP2-2, FCHSD2, PHF5A, LACTB, SRP54, MRPL9, SLC22A31, FGF19, FBXO6, NUFIP2, NDUFS2, LOC100996598, AQP2, SLC25A6, SRMS, ADIPOR1, LRRC15, CLUH, MED13L, FRAS1, PPFIA4, ZNF623, TMA7, CTSE, TRIM69, NAPA, SMIM17, CDK13, RHEX, CHRM1, REC114, MPZ, CDK5R1, NPIPB12, SAE1, TBC1D10A, ECHDC3, ZNF747, SACK1H, SSC5D, TOP3B, ZNF837, SLC2A12, ZNF680, RETSAT, CCDC90B, TAB1, TRIM41, PPM1F, TPP1, MTMR8, IFNLR1, CCDC74A, PAXIP1, SNRNP27, PCSK1N, PPP1R13L, LIF, ZNF471, SLC39A11, BIRC6, ZCCHC7, SRSF2, NAP1L1, WDR5B, NOB1, KREMEN2, LRRC74B, PTPRK, NOTCH4, ACOXL, COL16A1, MR1, DOCK8, TLCD4, SHISA5, ZNF497, TICAM1, ARL3, ARFGEF3, DEPP1, SERINC4, HCFC1R1, DHRS7C, KLK2, LOC102724197, PGLS, RRS1, PDIA3, NME6, TTC27, TCAF2, DCHS1, LOC112268119, EIF4E, METAP1, RASA3, MGAT3, ADH4, SH3RF2, OR4D2, ANKRD55, USP43, KCNC1, ACP4, OR10A5, CCDC51, HSPA6, RDX, MMP25, SMIM20, TFEC, NPPA, AGER, ERCC3, SYNGR1, PHIP, PIM3, PEX26, UBAP1, C1orf167, NFE2L1, MYC, USP12, LOC105373091, BRD3, CNOT7, BDH1, CIB3, CHCHD5, AGTRAP, BMP8B, STPG2, RHBDL2, RBM42, PDCD6, AADACL3, DNAH2, RASAL2, AP1M1, APOD, IL6ST, OR10A2, IER5L, GNMT, RAB1A, MAB21L4, USP18, GAPDHS, COL11A1, PARP9, HELZ2, MXD1, NIBAN3, NRP2, NEFH, PPP3CB, CASTOR1, BCL11B, GLOD5, GIPR, PAQR4, ZNF835, DHRS3, TMEM179B, ZNF529, VPS37A, TBC1D10B, TRPC1, PUF60, ZFP69B, POFUT2, KLF17, PDK4, ID2, ZFP28, ZBED4, ANKRD63, MYDGF, TRIT1, NKX2-8, PDE6D, AZGP1, ZBED3, CCDC166, NEMP1, CAPG, HMG20A, MFAP1, ZNF768, ATP6V0C, RACGAP1, ZNF707, SEMA7A, RGPD1, JDP2, GARIN5B, HAUS5, RDH10, CCDC92B, TTC32, NUTM2F, FBXO42, HORMAD2, COX6B2, IVD, SEPTIN1, MBNL1, NTN4, ADAMTS4, ITGAL, PRR15L, SAMD12, FAM217A, GOLPH3, NCOA1, CDC6, ADH1C, CFAP126, CEP295, TREX1, CCDC32, VSIG2, IPO13, ZNF684, MEA1, NBEAL2, SATB2, UNKL, ADH6, PLIN3, ST3GAL5, CD8B, ZSCAN22, OR6A2, NAA38, PDX1, ADGRB2, EGLN1, RAP1GAP2, SEPHS2, SEPTIN4, ZNF366, RPS5, NAT14, HERC3, LINGO4, ZMIZ1, NOMO2, EXO5, FAM32A, TCF21, KNL1, SNED1, FFAR2, COLGALT1, TGOLN2, CKMT1A, GSTT2, TRIM8, WDR74, ANGPTL2, PKIG, RNF225, KLK1, MYCL, TMEM25, SLC71A2, UPF2, ADH1B, DCAF12, ZNF705A, GRAMD2B, MPO, ATR, FCGR2B, TAOK1, TMEM238, NRGN, ZC3H7B, GMEB2, DHRS7B, ATPSCKMT, IL12B, CDKN1A, ANXA7, TFDP2, HOXA4, LRRC46, RNF145, LOC102724334, CARMIL3, SCRIB, CHAF1A, ZBTB3, DISC1, MTHFR, CPLANE2, CCNF, PCBD1, TUBB2B, PHLDA1, PAFAH1B1, MUC20, ZNF430, WWP1, TAP1, HLA-DRB1, ZSWIM5, RABIF, TRIM4, RAB8A, NTN1, FBXW7, TMEM183A, MUC4, GPR4, TEX14, TNXB, SPON2, FAM47A, EYA4, SPOCD1, ETV2, NCKAP5L, CCDC9, PNPO, TRIM44, DMKN, CHI3L1, TNFSF4, FECH, MYEOV, FMOD, CPN2, ERAS, BATF, IL17REL, FBXO2, AQP6, DNAJB8, KIDINS220, MFAP3L, MFSD11, OR2D3, SLC6A9, LOC102723728, CCNK, SPA17, STAP2, MGAT5B, TMIGD2, ZDHHC2, SNRK, RTP5, CDX2, CLCN6, TEDC2, CRYBA1, KPNA1, MOB2, PPP1R3B, RAB7B, CLEC4A, CTSV, OR2AG2, PQBP1, AMER1, SHD, PDE8B, TBPL2, P2RY8, PSMG4, B2M, HERC5, GJA9, ZNF527, GP5, SPG11, IL18, TRIM52, CPQ, THEM4, SERF2, C2CD4D, ZNF213, BPHL, TMEM170B, FSAF1, STX18, WDR5, UBLCP1, ATRIP, ELL3, CLNK, UBE2S, MIEF1, NPIPA8, GALR3, EYA3, DISP2, PROSER2, CMIP, KCNK15, CPNE5, DPP9, MYCBP2, PEX39, USP54, PTRHD1, CCT5, OSBP2, GCAT, HLA-DOB, PRAG1, WBP1L, ZNF569, YAE1, FDX1, DOCK10, CETN1, SLC8A2, DLEU7, BRDT, MEIS3, IL11, ATP6V0B, STX8, NKX2-1, TMEM150B, MRPL23, CCDC12, AHR, ADH5, XRN1, ZSCAN10, SLC7A13, SLC9A3, ALDH7A1, BTBD8, LOC102725035, EGFL8, FSD1, IRF2, SP2, ARRDC5, CHIT1, COL7A1, VASP, CEP15, CYB5D1, OSBPL7, KIAA2013, ZFP64, ZC3HAV1, SUFU, POLR1A, VXN, STEAP1B, FCGR3B, LOC100996750, MCAT, ZDHHC17, OR2AE1, B4GALT2, RGPD8, ZNF205, MKS1, FBXO25, SEL1L3, ANXA3, KLHL12, FAM131C, QTGAL, BKGD, COPS7B, FEZF2, IRS2, SLC41A1, GPR6, RMND5A, PTCRA, CDK5RAP3, ATP5MG, HERC6, BBC3, SHANK1, CENPO, CNTROB, HLA-DQA2, HCN4, TBCD, DPH2, HLA-DQB1, COPZ2, HLA-C, REEP3, SDHA, ANKRD42, FAIM2, NQO1, AQP5, TMOD3, CCN5, MYOM3, ADA, FLYWCH2, GLIPR1, PRRT1, CEP170, QPCTL, LINGO1, PTPRS, MYT1, SLC1A4, CD82, FNDC11, SUV39H1, ACTR2, LHFPL6, RPL7L1, FBP1, SH2D6, OTUD5, GSG1L2, FBXW12, CTAGE6, TPM1, BRD3OS, CYP11A1, HLA-DQB2, WWP2, CD3G, PSMB9, TTLL1, TMEM88, AGXT, MAPK1, DHX34, BAHD1, LOC107987288, TAF10, HLA-A, RFPL1, OR4D1, AGPAT1, TMED9, B4GALT7, PTS, HOXA2, PRKX, YES1, TRIM27, CTBP1, NFAT5, TTC36, ZNF667, CNPY3-GNMT, UBL7, NOL12, KRTAP4-8, AGGF1, ATG14, TEX35, UACA, CADPS, GMDS, SGO1, PTPA, EEF1A2, PCGF5, SUPT4H1, ENOSF1, RPS27L, MSANTD2, MYO1D, BICRAL, PBX2, THOC6, RGMB, ILK, HYPK, TOP2A, WIPF2, SRSF5, MICU3, KRR1, OLFM3, PTMA, TRIM67, LCMT1, SETD2, LOC112267992, SUSD6, SETSIP, FEM1A, OR2D2, SMC2, ARHGEF19, OTX1, ASB4, ARTN, ST3GAL3, OSBPL9, CLUL1, SLC7A4, H1-0, SCRN2, SRSF3, TMEM221, CCNL1, AADACL4, METRNL, RPL21, EML2, IARS1, CLCNKB, PPM1H, ALG14, BCO2, CYB5R1, MUC22, TAF1D, INAFM1, PTAFR, PCSK6, SH3GL1, STX6, OR2F1, ZNF850, QPRT, TAP2, MYL11, ELMOD3, CHD3, CCDC24, IER5, OR2AG1, NMS, MATN3, PARM1, TPSAB1, SIAE, ZNF584, PPT2, P2RY6, FOXC1, KLK3, STX5, LEO1, TPM4, CALM2, HSF5, FCRLA, IGFBP4, TRAPPC1, GK5, RNF141, BMP2K, KIF4B, RSPH1, ZNF544, KIAA1549, CEP44, TTC9C, TMEM135, GJD3, TRIM7, ANO10, CRELD2, KTN1, TAC3, PPIE, APOA2, TUBB2A, VAV2, NAB2, WDR35, GLP2R, TEF, GJC3, FKBPL, ZNF583, PSMD11, CDH15, OR4F3, LRP1, IL6, RIPK1, IRAK1BP1, PPP2R5D, BIK, SCUBE1, NEO1, SLC10A1, BTG2, TMEM147, EPHA2, CFAP97D2, AMDHD2, OSM, PTPRG, TUBA8, BAZ1A, URI1, TBC1D24, TMSB10, ISOC2, TEX44, SPIN4, GPSM3, ANXA4, PTPRN2, ZNF778, GABPB1, EPHX4, PLET1, RUBCN, RCVRN, RALA, MYO1A, VEPH1, COL6A3, NATD1, ZNF771, FOSB, NRBP2, SBSN, STAU2, AADAT, ACSF3, TSNAX, KCNRG, PCMTD2, CPLX2, TOB2, FBXO44, TAF6L, ZSCAN5A, KRTAP9-9, NPPB, SGPL1, KDM6B, METTL23, FBP2, HOXA1, CMBL, FAM90A1, RAB44, IL22RA1, YJU2, INAFM2, TRIM13, RACK1, KLF18, ZNF8, GATA2, GATA1, PEX6, SFXN2, ERCC1, SCARB1, TNNT3, ZNF518B, PATL2, MAEA, SPN, OAZ3, GNPTG, PARD3B, AOPEP, RC3H1, ZC3HAV1L, CRAT, CSRP2, CHST14, THOC3, PIM2, ZNF71, CAMP, POLR3H, KRTDAP, RARA, CLDN6, MED17, BRSK2, PDCL3, HOXA3, SERGEF, CYP3A43, KPNA3, NR4A3, ENPP6, MTMR4, P2RY2, KNSTRN, PLCB2, ARID3B, PARP15, SPRED2, C5AR2, PDPK1, PLAC8L1, UBASH3A, USP6NL, NSG1, DTX3L, ADCY3, PCF11, GAS7, TLN2, PPDPF, MUC21, MTMR12, PRKCH, CLDN9, PERP, URAD, SNX6, KMT5C, STC2, HPGD, MSS51, KRTAP5-4, MSH2, KPTN, SNRPD2, STX17, FGF4, LPO, PPM1N, ADH1A, SPTSSA, FAM153A, ZNF567, PRSS23, CYP21A2, SLC35A2, TEX50, MICA, HHIPL1, NPHP1, NXNL1, TRIOBP, TOMM40L, FZD4, RNF212, A1BG, OPA3, ASB12, PRDM16, TNPO1, GNPAT, PAX5, USP22, RPL28, ZNF132, SLC9C2, DISP3, ZNF589, CUL3, AQP8, TMEM223, FCGR3A, TTL, CD2BP2, NARS1, POLR2G, CYP27C1, TSPAN18, ATF6B, ATP4A, RALGPS1, MXRA7, CHD1, EHBP1, TNFRSF12A, CROCC2, DNAH17, MICAL3, SNX19, COL18A1, UBE4A, NCOR2, JMJD1C, STRC, RPN1, PROP1, BRSK1, POLR1G, TSPO, TBPL1, PTK6, NCF2, ZNF382, PKMYT1, SPRYD7, WDPCP, DHRS4, ZNF714, ATP8B1, BUB1B-PAK6, ZNF169, ESAM, THOC5, PDZD2, ECI2, SDHC, MAD2L2, SCG2, WASF1, PYURF, CCDC127, CCDC194, ZNF541, TTLL8, MORC2, GSX1, ZNF875, FLYWCH1, BCDIN3D, KANK1, NR1I3, ADHFE1, ATP13A3, MAP3K2, TMEM11, EXT1, RNF227, CACNA1H, LEKR1, PLEKHG4B, ZNF461, DPP6, SETD3, UNC13A, PSMB8, TSR3, TDRP, TIMM17B, PHGR1, LSP1, TDRKH, KLK15, TEX12, STAT6, BAIAP3, RPUSD2, F2RL2, MVB12A, NTN3, PPM1K, SLC26A9, KIF24, ZNF324B, SLC27A1, RASSF4, CD3D, PIGY, ERI1, PAK6, RPS19BP1, MRPL10, BOD1, SLC22A23, SHISA7, SLC3A2, AMPD3, UBE2I, PLS1, MEIOSIN, USP8, AP1B1, CYTH1, WNT11, MAPK15, CCDC85C, MARCHF6, STPG4, CD8A, RASL11A, IQGAP2, TPSB2, FBXO46, RORC, CLEC11A, ANKRD54, NMNAT2, PRDX6, UCN2, TTLL12, ATF4, CKAP2L, ZNF431, JMJD6, CATSPER2, MON2, PLOD1, UBE2K, EXOC8, MYCBP, ZNF582, VSTM5, EDDM13, GMCL1, ZNF22, EPCAM, C5AR1, RRAGC, USP44, PDS5A, DLGAP2, EPX, ZBTB39, ERICH1, ASH1L

Column: 13071_2022_5565_MOESM3_ESM.xlsx-12h-反式调控-Unnamed_1
Caption: A total of 2900 cis-target and trans-target genes were screened for 84**3**  Additional file 3: Table S3. The cis- and trans- target genes predicted for dif-lncRNAs at 3 hpi and 12 hpi
Genes (313): LFNG, CCBE1, LMNTD2, CROCC2, PDCD6, EYA4, TEX14, RXRB, HSPA2, KRT23, EVC, AXL, OR2L2, ZSCAN5A, BAG6, TAL1, DOCK8, NEURL4, RHOJ, TMSB15B, CTNNA2, IPO4, ADH1C, TAF6, PIK3C3, PLEKHJ1, HYAL1, KEL, CES4A, CPNE3, CDKN1A, PSMB8, ALPK1, ASMTL, PCBD1, SHOC2, C16orf82, PAIP2B, ACSF3, PRRT1, ZBED1, TAF9, ADH6, RPP21, SDHA, HBP1, SLC37A1, CTAGE8, KCTD13, EBPL, USP37, TOX3, CTAGE6, SIX3, HK1, SMC2, HSPA1B, API5, ERBB3, POU5F1B, TREX1, B3GNT6, ID3, GLI2, PCDHGA9, RFX1, IDE, IRAG1, GPRC5A, NPFFR2, NOTCH2NLB, POLR1H, RALGPS1, RPLP0, NBR1, TCAF1, VPS53, SLC2A9, BTBD18, KCNH8, PKD1L3, CPNE6, KRT40, ZDHHC3, RHBDD1, OR2T10, C10orf71, THOC3, AFAP1L2, STN1, LEPROTL1, ANKRD30A, TCAF2, GRPEL2, MORC2, NKX2-1, FMNL3, METTL15, SPCS2, GPR17, HERC6, CMIP, PCF11, PGAM4, GPR153, ZNF34, VMP1, SLC25A16, ARMCX3, ZNF438, ARHGEF35, CD8B, HNRNPCL1, TES, CLCN6, LIPI, WBP11, DISC1, DCAF11, POU5F1, BFSP1, GRK4, BAHCC1, FHL5, TAB1, IRF7, IPMK, MEP1A, ZNF394, PACRG, MIA2, UBE2S, GABPB1, BCR, PHAX, CATSPERE, SPON2, CCDC17, GDA, IGSF5, SEPTIN11, CTPS2, TMEM42, TCEA3, NAA11, PPM1F, TMC5, FCHSD1, NUTM2G, PIP4K2B, VDAC2, KLF1, THEM5, ADNP, TRIM8, VGLL3, EFCAB12, CRIM1, APBA1, NMNAT1, NME6, RECQL5, CENPI, AP4M1, PALM2AKAP2, SLC39A7, PPP1R18, MIS18A, IL6R, ANKAR, ERMARD, BRCA1, COLGALT1, NRL, SLC24A1, WDR74, BSDC1, GLB1, AHRR, CFAP69, MYCBP, VARS1, ZFR2, DHRS4, CTAGE9, MED19, KLHL7, TSEN2, C1R, SATB2, HNRNPCL3, CLUL1, ATRIP, OR1J1, TAP1, REC8, TBCE, CTAGE4, LOC107987457, DCDC1, ACYP2, OAS2, MFHAS1, GJA9, BFAR, SNAP25, SLC4A1, RNF31, ADH1A, UBE2G1, RARA, PAXIP1, AKR1B15, MATR3, SEPTIN4, TBXA2R, SACK1E, DCD, PRSS55, PLET1, VWA3A, SNRK, KPTN, MMP25, SLC5A12, PPCDC, EIF4E, AANAT, WTIP, UBLCP1, SERPINB12, RALA, HSF2BP, MALL, ZNF567, TCERG1L, SLC2A11, CCSER1, C2CD4D, KDM6B, SUSD5, TMEM38A, MTMR1, SAMD7, RPL13, CTIF, SPATA13, EIF2B5, HNRNPCL4, PRKCE, HSPA6, YARS2, TRIM39-RPP21, CRISP1, HOMER2, HNRNPCL2, RASSF4, STRC, CLSPN, MSH3, NSUN7, P2RY8, MUC15, HNRNPC, CDC50B, POGZ, PGAM1, SESTD1, ANKK1, C2CD3, LSM2, TPCN1, CAPG, LOC391322, PGLS, KCND3, SNX19, CEP170, SLC22A13, UPF3B, MARCHF8, IFI27L1, ZFP1, CARM1, RFPL3, HSPA1A, UCP1, LSM14A, CTAGE15, MAOB, LGR6, VWA7, IK, FZD2, SPPL2B, GJC3, CCDC32, PRPF40B, AGBL4, CRLF3, KCNV1, LRRC25, TSNAX, CTAGE1, TMC4, SNX6, DACT2, KCNRG, BDH1, C1orf162, RAB15, TCEANC, MKS1
